Paper: PMC7414533
Source: Rummagene, which extracts columns of genes from supplementary tables. Genes are given as human symbols even where the study used another organism, and not in the table's order.

Column: 12711_2020_564_MOESM1_ESM.xlsx-Sheet1-Unnamed_1
Caption: experiments to obtain an independent estimate of the copy number of four putative CNVR (CNVR_37**1**)  Additional file 1: Table S1. List of primers used in the real-time quantitative PCR experiment to validate four putative copy number variable genes
Genes (6): ADAMTS20, BST1, GCG, MC1R, NCKAP5, TNFAIP2

Column: 12711_2020_564_MOESM3_ESM.xlsx-Sheet1-Additional_file_3_Table_S3_List_of_copy_number_variable_genes_detected_in_the_current_work_and_their_concordance_with_those_reported_by_Liu_et_al_18
Caption: study, we detected 779 protein-coding genes according to the goat reference genome annotation (ARS1) [2**3**]  Additional file 3: Table S3. List of copy number variable genes detected in the current work and their concordance with those reported by Liu et al. [18]
Genes (505): ABCA13, ABCB1, ABCB4, ABCB6, ABI3, ACTA2, ACTR3, ADAM18, ADAMTS20, ADAMTS8, ADGRA3, ADGRG1, ADGRG3, ADGRL3, AGR2, AGTR1, AHCY, AKT3, AMACR, AMPD1, ANK2, ANKRD9, ANKZF1, AP4B1, APBA1, APELA, APLP2, APOH, APRT, ARGFX, ARHGAP10, ASIP, ATG9A, AXIN2, B4GALNT2, BCAS2, BCKDHB, BCL2L15, BICRA, BMP2K, BPTF, BSPH1, BST1, BZW2, C1QTNF3, C2CD3, CAB39, CABP5, CBFA2T3, CCBE1, CCDC102B, CCDC146, CCDC59, CCSER1, CD109, CD177, CD38, CDC42BPA, CDC50A, CDH17, CDHR5, CDKL4, CDT1, CELF2, CEP112, CEP128, CEP95, CGAS, CHD2, CHN2, CHTOP, CKS1B, CLCC1, CLCNKA, CLDN20, CLTC, CNGA3, CNPPD1, CNTNAP2, CNTNAP5, COG5, COL12A1, COL14A1, CPAP, CRACR2A, CRB1, CREB3L3, CRLF1, CRPPA, CRX, CSDE1, CSN1S1, CTBP1, CTNNBL1, CXCL17, CYLD, DAGLB, DAPK3, DBX2, DCHS2, DCLRE1B, DCST1, DCST2, DDC, DDX1, DDX5, DENND2C, DEPTOR, DESI2, DHX40, DNAH8, DNAJA2, DNAJB2, DNAJC3, DOP1A, DPP6, DPYSL2, DRC7, DRC8, DZIP1, ECHDC1, EEF1A1, EEF2, EHD2, ELOVL4, ELSPBP1, EMC2, EPHA2, ERBB4, ERG, ETFA, EVC2, EXOC6B, FAM131C, FAM174B, FAM185A, FBXL13, FBXO40, FER, FGF20, FILIP1, FKBP8, FLAD1, FLI1, GABRA1, GAD1, GALNS, GALNT11, GAS2, GCFC2, GDA, GDPD1, GEM, GFPT2, GIMAP1, GIMAP2, GIMAP8, GJA8, GLB1L, GNGT2, GOLGB1, GORASP2, GPHN, GPR171, GPR20, GPR22, GPR39, GPR55, GPR87, GPSM2, GPT2, GPX3, GRB10, GRID2IP, GRIN3A, GTF2B, GTF2E2, GUCY1A2, HCLS1, HIPK1, HJURP, HMGN3, HNRNPU, HOXB1, HOXB13, HOXB2, HOXB3, HOXB5, HOXB6, HOXB7, HOXB8, HOXB9, HRAS, HS6ST3, HSPB7, HTR1B, IBTK, IDO2, IFT38, IL13, IL4, ILF2, IMPG1, INPP4A, IRAK1BP1, IRF7, IRS2, ISL2, ISLR, ITM2C, ITPKA, KATNB1, KCNIP4, KCNJ15, KCNMA1, KCNN3, KDELR2, KEL, KHDRBS2, KIAA0408, KIAA1217, KIF3A, KIFC3, KMT2C, KPNA2, KPNB1, KXD1, KYAT3, LCA5, LEKR1, LENEP, LIG1, LMNTD2, LRFN5, LRRC56, LTK, LYPD1, LYPD3, MACROD2, MAF, MAN2A1, MAP2K2, MARCHF1, MARCKS, MBD5, MC4R, MCTP2, ME1, MED12L, MEI4, MFHAS1, MICU3, MON2, MPHOSPH8, MROH2A, MROH5, MRPL45, MTCL3, MTO1, MYO6, MYT1L, NAA60, NANOG, NCK2, NCKAP5, NELL2, NFRKB, NGFR, NHEJ1, NLRP5, NLRP8, NMB, NOL11, NOP53, NOVA1, NOX3, NPEPPS, NPSR1, NR1H4, NR3C2, NRAS, NRCAM, NTNG1, NUP43, ONECUT2, OTUD7B, P2RY12, P2RY13, P2RY14, PABPN1L, PAPOLG, PAQR3, PARP11, PARP4, PARPBP, PARVA, PAX1, PAXIP1, PBXIP1, PCCB, PCDH15, PCDHB14, PCDHB16, PCDHB7, PCMT1, PDGFRL, PEX13, PGM3, PHB1, PHF14, PHIP, PHOSPHO1, PHRF1, PI4K2B, PIAS4, PIEZO1, PITPNC1, PKN2, PLCH1, PLD5, PLEKHB1, PMCH, PMVK, PNPLA8, PPARGC1A, PPME1, PRDM10, PREX1, PRMT9, PRR11, PRSS35, PSMD11, PSPC1, PTAR1, PTCHD3, PTDSS2, PTP4A3, PTPRN, PTRH2, PUS10, PYGO2, RAB18, RAB22A, RAB6A, RABGEF1, RAC1, RAD50, RAD51AP2, RASSF7, RBBP8, RBPMS, RCOR1, REEP3, REL, RETREG2, RGCC, RGMA, RHBDL3, RNF130, RNF17, RNF20, RNH1, ROPN1, RPAP1, RTF1, RWDD2A, RXFP1, RXRG, S100A1, S100A13, S100A14, S100A16, S100A2, S100A3, S100A4, S100A5, S100A6, SANBR, SBDS, SCAF8, SCAPER, SCT, SDCCAG8, SEC11A, SEC11C, SECTM1, SELENOW, SENP6, SEPSECS, SEPTIN8, SERPINA11, SGCD, SH3BGRL2, SHC1, SIKE1, SIRT6, SKA2, SLC10A7, SLC17A5, SLC17A8, SLC23A3, SLC2A13, SLC35F5, SLC45A2, SLC5A7, SLC7A2, SLC9A9, SLCO3A1, SLIT3, SMG8, SMIM18, SMIM3, SMURF2, SNAP91, SNAPIN, SORCS1, SORCS3, SOS1, SOSTDC1, SP110, SP140, SPPL2A, SRRM4, ST14, ST8SIA2, ST8SIA3, STAG1, STAMBPL1, STK16, STRA6, SUDS3, SVIP, SYCP1, TAOK3, TAS2R39, TBC1D32, TBC1D9B, TBKBP1, TBX21, TCN1, TECPR2, TENT5A, TEX101, TFB1M, TIAM1, TIAM2, TMCO1, TMEM117, TMEM132E, TMEM184C, TMEM248, TMEM45B, TMEM59L, TNFAIP2, TNIK, TNIP1, TNKS, TPBG, TRABD2B, TRAPPC2L, TSC22D2, TSPAN13, TTK, TTLL6, UBA52, UBE3D, UBR1, UCK2, UGGT2, UNC13C, UNC5D, USP15, USP6NL, UST, VAPB, VMP1, VPS45, VSNL1, WDR47, WDR73, WWOX, YPEL2, ZBTB16, ZBTB18, ZBTB38, ZBTB44, ZBTB7A, ZBTB7B, ZCCHC4, ZEB1, ZFAND2B, ZFPM2, ZMYM5, ZNF207, ZNF300, ZNF444, ZNF462, ZNF592, ZNF597, ZNF652, ZNF667, ZNF775, ZNF787, ZNF804A, ZSCAN2
